Paper: PMC9853447
Source: Rummagene, which extracts columns of genes from supplementary tables. Genes are given as human symbols even where the study used another organism, and not in the table's order.

Column: fimmu-13-1072526.nxml--Gene_name
Caption: qRT-PCR. Primer sequences were designed according to the GenBank database and are shown in **Table 1**  Primer sequences used in this studyGAPDHPDK1BAXBCL-2CASP-3ATG7LC3 I/IIBeclin-1
Genes (5): GAPDH PDK1 ATG7 BAX CASP3

Column: Table_1.xlsx-Sheet1-LASSSO
Caption: gene set with the highest correlation coefficient for subsequent analysis, containing 224 genes ( **Table S1**)  Click here for additional data file
Genes (14): CA2 PRG4 CLGN CLEC1B DNALI1 SCGB2A1 SLC7A5 MGAM RRAGD CFI RUNX1T1 PDK1 BMP3 RGS11

Column: Table_1.xlsx-Sheet1-SVM-RFE
Caption: gene set with the highest correlation coefficient for subsequent analysis, containing 224 genes ( **Table S1**)  Click here for additional data file
Genes (30): GCA FPR1 CLEC1B CCL23 PDK1 PLXDC1 HMGB2 SLIT2 SLA LIN7A GADD45A HNRNPAB SERPINB10 SLC4A1 PRTN3 S100P P2RY8 CA2 HECW2 RGS11 ECM2 RAB7B HRH4 SRGN CENPV IL1R2 SOD2 PRRT2 RAB20 TLR2

Column: Table_1.xlsx-Sheet1-WGCNA
Caption: gene set with the highest correlation coefficient for subsequent analysis, containing 224 genes ( **Table S1**)  Click here for additional data file
Genes (209): LRRC32 SAT1 CYP19A1 TM4SF18 ITPKC LPCAT3 CFAP20DC RIMBP3 FGG ACSF3 FAM13A CTTNBP2 BCL3 PITPNC1 KIAA0040 SCN4B PTX3 ACKR3 INSIG1 MT1X ADM SH3BP4 TSC22D1 DUSP4 IGFBP3 FOXS1 GPR153 MT1B PNO1 IRAK3 AACS SLA PRICKLE1 SBK1 MEDAG CCNH FPR1 ALB NOD2 HECW2 RAPGEF5 SLC7A2 TEX2 NOLC1 SAP30 NDRG1 ADSS1 VEGFA PI15 CBS PRKG2 KLF9 CHST7 RRS1 HILPDA PLXDC1 TAS1R1 APLNR EDNRB IL1R2 GADD45G LSP1 EGFLAM SPARCL1 UGCG RRP9 RNF144B GLDN SOD2 GALNT18 GAS1 DUSP19 C3orf52 MAP2K6 SNCAIP PPIL6 SPSB1 LRRC7 TLR2 S1PR1 PITPNM2 CRISPLD2 ZNF395 NCOA7 LDLR SOCS2 EDN1 DDX21 CMSS1 SLC39A14 ERRFI1 F2RL3 ARL4C RTP4 COL8A1 SAA4 MYC ELL2 HPR STC1 FOXO1 LRRC73 CYRIA UPP1 PURG DDIT4 ARRDC3 GPX3 HSPA5 RPGR IL22RA1 SDCBP2 ADH4 AASS AREG KCNJ14 ARID5B LRRC4 VASH1 AOX1 MCCC2 HSPD1 CCL23 GLUL AZGP1 ABCG4 MFSD2A PPIF CA2 PDE4B CMIP ZDHHC9 ARHGEF19 YBX3 SLC11A1 PDK1 PSME3 CAVIN4 ADAMTS4 KCNE4 CYP39A1 TMC7 MT1E SLC16A6 TTR CRTC3 PLIN2 ITGA5 PLEKHG1 HSPH1 ATP1B3 SPAG17 SEMA3F TMEM108 CYTIP CD59 RASL10B METRNL CHPT1 SLC16A7 CDC37L1 RETREG1 GADD45A CTH FKBP5 IRGM BNIP3 C1orf21 GUCY1A1 TSC22D3 SAMD9L IFITM3 ZFAND5 C5AR1 LRRC10B MT2A ST6GALNAC3 TGM2 DHCR7 DDIT3 RHOU NFIL3 MT1M TNFSF15 ISG20 SYBU PFDN2 FCER1A PHC2 IFITM2 IL1R1 GABARAPL1 RAB20 TMEM130 SLC25A22 MT1A RGS2 SDC4 STOX1 PDLIM1 FCN2 RAG1 CITED1 LDHA TUBB6 TFPI TRIL SEMA5B RAB7B
